Paper: PMC10850284
Gene lists read by software from the paper's tables and supplementary files (Rummagene). Names were converted to human gene symbols, whatever the organism studied; row order is not kept.

Column: fimmu-14-1308530.nxml-Table_2-Gene
Genes (17): TDRD9, DACH1, ADM, IL10, VSTM1, ITGA7, IL1R2, BMX, CYP19A1, MMP8, ALPL, MMP9, IGFBP2, FAM20A, OLAH, HPR, CD177

Column: fimmu-14-1308530.nxml-Table_3-Genes
Genes (18): LCN15, MYCL, NEXN, PLXNB3, MYL9, CETP, APCDD1, MPP3, PPBP, PLA2G7, CMTM5, ARHGEF10L, LCN2, MMRN1, TREML1, ITGA2B, ITGB3, PF4

Column: Table_2.xlsx-Table_S2_2-Control_vs_OOHCA
Genes (47): USP51, HPR, PCOLCE2, ARG1, ZDHHC22, INHBB, UCN3, ARMCX4, SH3PXD2B, PROK2, VCX2, KREMEN1, PFKFB2, ADAM11, GALNT14, TMT1B, CD177, USP9Y, ADM, ZFTA, FAM20A, SLC1A3, ATP2C2, CBS, PPARG, RETN, HP, GRIN3B, ANXA3, CACNA1E, C1orf226, BCL6, NSUN7, GRB10, RAB17, GPER1, C4BPA, CFC1, ANKRD34B, MDFI, MMP9, SYN2, CHRDL1, CA4, PLIN4, BMX, SLC51A

Column: Table_2.xlsx-Table_S2_2-Control_vs_OOHCA_1
Genes (49): FCRL6, ITM2A, TRIB2, TINAGL1, AQP3, ANKRD36, NOG, CD8B, KLRG1, ZNF493, ZNF217, FLT3LG, CCDC7, INPP4B, LY6E, IKZF2, IKZF3, RORC, ANAPC1, HAPLN2, PPTC7, ZNF85, ECRG4, GPR174, ATF7IP, SLC4A10, TMEM200C, KLRK1, P2RY10, ELK4, SLAMF6, TBC1D31, LDLRAP1, ABLIM1, LY9, FCRLA, PTPRCAP, TSPYL2, BCL11B, LRRN3, H4C5, BACH2, TIAL1, NCR3, ST6GAL1, TRABD2A, IPO7, RNF144A, TARP

Column: Table_2.xlsx-Table_S2_2-Control_vs_Abdominal
Genes (68): RNASE1, C1QA, ADAMTS2, MMP9, SLC26A8, ANXA3, AMPH, GRB10, CAPN13, PGLYRP1, IGFBP2, PFKFB2, RETN, CACNA1E, KCNMA1, CYP26A1, VCX2, CA4, CD177, PCSK9, TNFAIP6, MMP8, OLFM4, CA1, PLIN4, CBS, ANKRD34B, GALNT14, PCOLCE2, C1orf226, C1QC, VSIG4, SPATC1, MCEMP1, HPR, AP3B2, ARG1, HP, ISLR2, BCL6, ANKRD22, OLAH, MAOA, INHBB, TDRD9, FAM20A, WFDC1, FFAR3, DAAM2, RAB17, SLC1A3, PPARG, C1QB, PTGFR, ATP2C2, INHBA, IL1R2, SLC51A, NSUN7, ADM, KRTAP6-3, CYP19A1, BMX, PRL, OPLAH, CPE, ITGA7, TMT1B

Column: Table_2.xlsx-Table_S2_2-Control_vs_Abdominal_1
Genes (49): CD8B, LRATD2, TRABD2A, BACH2, GPR174, KLRG1, FLT3LG, INPP4B, CAMK4, IKZF3, PLD4, BCL11B, GPA33, GZMK, ECRG4, FCGBP, CRIP2, LGALS2, P2RY10, SLC4A10, COL6A2, KLRK1, AQP3, HLA-DPB1, LDLRAP1, RORC, PLXDC1, KRT72, APBA2, HLA-DQA1, RNF144A, PLEKHG4, TCF7, FCRL6, PDE9A, SH2D1A, HLA-DQA2, SPON1, NOG, LRRN3, PACSIN1, MAN1C1, CD160, UBASH3A, NELL2, SLAMF6, FCER1A, SPINK2, ENHO

Column: Table_2.xlsx-Table_S2_2-Control_vs_Pulmonary
Genes (62): SPATC1, AMPH, INHBA, PPARG, CACNA1E, ITGA7, SLC1A3, TPST1, SYN2, ZFTA, C1orf226, DAAM2, AP3B2, CA4, ANKRD34B, GRB10, ANKRD22, SLPI, PCOLCE2, CAPN13, KCNMA1, KREMEN1, SLC26A8, ALPL, ANXA3, SLC51A, ISLR2, WFDC1, OLAH, HP, GALNT14, TMT1B, CHRDL1, INHBB, ADAMTS2, BCL6, NSUN7, RNASE1, VCX2, MAOA, ADM, OLFM4, HPR, BMX, FAM20A, OPLAH, TDRD9, CD177, RETN, CBS, PFKFB2, PLIN4, KRTAP6-3, CYP26A1, FFAR3, IL1R2, LY6G6C, ATP2C2, VSIG4, ARG1, IGFBP2, MMP9

Column: Table_2.xlsx-Table_S2_2-Control_vs_Pulmonary_1
Genes (49): TRABD2A, CD8B, DCANP1, SLC4A10, DNASE1L3, PLD4, FLT3LG, FCRL6, ECRG4, KLRK1, LRRN3, TARP, NOG, IKZF3, TCF7, P2RY10, BACH2, GPR174, HLA-DPB1, CD40LG, KLRG1, GPA33, LRATD2, HLA-DQA1, FCRLA, SLAMF6, APBA2, CD160, FCER1A, HLA-DQA2, CBR3, MAN1C1, RORC, SPINK2, FBLN5, LDLRAP1, FCGBP, AQP3, NELL2, KLRB1, SH2D1A, PACSIN1, BCL11B, ENHO, PLXDC1, PLEKHG4, LY9, COL6A2, PASK

Column: Table_2.xlsx-Table_S2_7-GeneSymbol
Genes (633): FHIP1A, OR5A1, ZDHHC17, ADAMTS3, PCBP3, IL1R1, BCL3, PLPP3, KCNJ2, PFKFB3, CCDC186, IRAG1, CSF3R, WDR26, IRAK3, TMEM145, TMEM71, VPS9D1, TLR5, GRM4, ARHGAP19, RBPJ, ACKR4, NDUFAF7, SLCO4A1, EXOC6, HSPA6, SLMAP, ZNF746, PHC2, TINAGL1, CDHR2, TRHR, GOLGA2, WIPI1, OR1D2, MYO10, SYN1, MSL3B, SH3PXD2B, DAAM2, LSMEM1, APOBEC3B, MYO7A, CREG1, CA4, NCAPH, ALDH4A1, FMN1, SAMD4B, CCDC125, KCNE5, KIFC3, CTSL, CHRFAM7A, TAF7, KMT2D, SPINK8, BAZ1A, GABARAPL1, KIF1B, ETS2, NLGN2, TIMP4, RGL1, FAM20A, CCL26, LIN7A, FAM186B, GCNT7, NUFIP2, ZNF219, PFKFB2, ATOSB, PRAMEF8, UPP1, IL1RAP, MAOA, CFAP58, TP53I11, IL1R2, FBXL5, B3GNT5, UBXN2B, PHLPP1, OR7D4, COL23A1, HAO1, MRC1, SSH3, MBD5, BEST1, CORO2A, MMP9, MXD1, PHF20L1, SLC6A6, OR2B6, TFPI, ADGRG3, EMP1, RILPL1, SLC22A4, SLC36A1, SLC22A31, GRB10, KIF4A, EPAS1, CHRNA7, PKLR, NBEAL2, PRG3, CSNK1A1L, ZNF443, NABP1, NIBAN1, TBC1D14, KCNK13, MSL3, SGTA, HSDL2, MAPK8IP1, SRPK1, DPY19L3, RBM47, ABHD12B, CHST12, ZNF445, ULBP2, ITGB2, CDC42EP2, TRIM25, XRCC2, SNX3, IFRD1, TIMP3, NDEL1, BASP1, GNRH2, WNK4, TPTE, CNTNAP3, ARPC4-TTLL3, GK, RTP5, NFASC, CEACAM3, CACNA1D, CPNE5, CYP3A7, VNN2, PAG1, GOLGA8K, ARHGAP24, LGALS8, MMP19, FCHO2, OBP2B, REEP6, RALGAPA2, DNM2, TMTC1, CCDC17, NAPB, LIPN, FCER1G, DRD3, NTNG2, TNFRSF19, EMP2, ISLR2, TREML4, FAM110B, LRG1, BMX, SEMA4B, ASAP1, DHRS9, MAP3K8, DOCK4, PLSCR1, CNR1, ADAMTS7, BPIFB3, TMEM236, FGD4, NFAT5, MSRB1, FRG1, CHRDL1, ELANE, SERPINB10, SHOC1, NPL, F3, RAB42, PDSS1, IRAK4, TMEM101, CC2D2B, MROH6, ZNF107, LIMK2, SERPINB1, H3-7, MFN1, QSOX1, SEMA6B, TMEM88, MAB21L3, PCOLCE2, EEF1AKMT4-ECE2, TANK, ANXA3, GALNT3, HHIP, DDAH2, SPINK1, PLIN4, SYT8, ZNF385D, SLC25A37, TLR4, FBXO30, ECE1, IL4R, CBS, CLK4, CEACAM1, CEACAM4, RGL4, SPRY3, GHSR, CEACAM7, SLC22A15, FNDC3B, SVIL, NMNAT2, FPR2, SLC2A14, MYBPC3, ZDHHC3, AQP9, SOS2, NAIP, DGKD, CXCL1, PTEN, HYCC2, RNF144B, TLE4, MOGAT1, SLC3A1, CHST15, ALOX5, NTRK3, TWF1, HAS1, ARHGAP29, BTNL8, LAMB3, MS4A4A, F12, ENPP2, PXYLP1, TREM1, TMT1B, CDADC1, ZBTB34, TNNI3, AMPH, CCL17, RASGEF1A, STX1A, WDFY3, CD163, KLHL2, H2AB1, S100P, SRMS, WSB1, APPL2, RNF24, MARCO, IL36A, CDYL2, CCNDBP1, CREB5, ARG1, RSBN1, KCNA6, PHYKPL, FBXL2, LILRB4, GYG1, MGRN1, SYTL3, ARTN, XCR1, MAK, MYADM, ZFYVE16, MAFG, EBLN2, PTPN22, CYRIB, SHOX2, EPS15, LAMC1, BCL2A1, EPHA8, ADAMTS2, LMTK1, MON1B, H2AB2, OTX1, PPP1R3B, STAT5B, SLC16A3, KRT13, ROPN1L, FKBP5, OTOF, CD55, SLCO2B1, AGTPBP1, GK5, VCX2, SAMSN1, SH3RF3, FLOT1, EMX1, COL4A1, LILRA6, PACSIN2, SLC12A6, FPGT-TNNI3K, PCSK9, FFAR3, PELI1, OGA, HEPH, ATXN1, MAP2K6, TRPM6, EPCIP, ZNF200, NRIP3, ZNF608, CCL19, RNF141, EFNB2, MLXIPL, ADAM9, FKBP9, GPER1, MTX1, MACROD2, SPRED2, SPRR2E, ANKRD22, GPR32, USP32, ANXA11, TLR2, PREX1, CLDN9, C19orf18, STEAP4, UPB1, CLK1, OR2B11, SLC37A3, CPE, MBOAT2, IL10, LOC647264, BAZ2B, ZNF81, GCA, PXN, SIGLEC5, DENND3, GPR78, ZDHHC8, VSIG4, IDI1, METRNL, KLLN, AREG, FGR, RIPOR2, PKNOX1, DDX60L, SPATA1, STARD13, SLC12A8, CAPZB, SCN4B, CFLAR, TNKS, KCNE1, TGFA, ATP2C2, BCAT1, H2AB3, LILRB2, GNG10, HECW2, HIF1A, FCN3, ZNF552, ALOX15B, PKDCC, SLC1A3, CBL, PYGL, SYN2, PROK2, FAM20C, GPCPD1, NELL1, MERTK, ATP11B, ZDHHC19, NUP58, AMPD3, PGA3, NFKBIZ, CRACDL, QTMAN, GALNT16, RETN, SCCPDH, TPST1, ZNF878, MGAM, THBS1, DOK3, UBE2H, TUBB8B, BEND7, S100A12, ADAMTSL4, SLA, GJA4, GNAQ, PLK3, HAPSTR1, SLC28A3, TAAR5, TMED8, SNX13, FOSL1, STX3, DBNL, PTAR1, SLC16A4, CPEB4, SAT1, SLC30A3, YOD1, SLC68A1, NOS1AP, LYVE1, MTMR10, AGFG1, RBMXL1, FAM114A1, SPP1, NARF, PRL, ID1, MFAP4, ARL4A, INSC, MTHFS, SH2D6, MCEMP1, ARMCX4, OXR1, GOLGA8J, PTGES, ASPH, OLFML2B, PSTPIP2, ATP9A, PPP1R12A, KIF21B, C7, PKD2L1, ST8SIA5, ADARB2, SLC9D1, MEF2A, ACOX2, LRRFIP2, EPCAM, ALPK1, ACSL3, ZEB2, ACSL1, LOXHD1, SBNO2, LRRFIP1, TET2, ITPRID2, CLIC2, EREG, PTPRE, DRC7, ADM, LRRC32, DACH1, DIPK2B, CSGALNACT2, NSUN7, TMIGD3, TREML2, NFE2, GDF15, GADD45A, TMEM165, MYBPHL, TIMP1, SIPA1L2, EFNA1, RARA, BLZF1, GNAI3, UBE4A, ARID5A, TPCN2, DNAH17, FGF22, P2RY1, HPR, ENTPD1, CSF2RA, BCLAF3, SPRR2F, CDX1, PPARG, DNAI7, SLC49A4, ALPL, KRTAP6-3, WDR5, CSF2RB, MBOAT7, USP49, PMP22, PLCH1, PHIP, GPR42, CNEP1R1, BOD1L1, GNAT2, NOCT, DRC1, SCN5A, PLIN5, PRR7, ITGAM, IRF5, LY6K, ST6GALNAC3, CCNL1, CNIH4, TUT7, CLEC4D, OR5C1, RALGPS2, CCNJL, CHD7, SMIM9, APOBEC3A, MPZL3, IL18R1, DHDH, OLAH, C1orf226, THBD, WFDC2, SLC51A, S100A8, USP15, IL18RAP, MAN2A2, PHTF1, CYP19A1, POGZ, CASP8, LRRN1, FPR1, TMEM260, ADAMTSL3, MCTP2, TBC1D8, CD58, TMCC3, KLF9, CT45A5, HMGB3, RLIM, CNTNAP3B, CCL23, C1RL, TNFAIP6, ADCY4, BCL6, C4BPA, ERGIC1, KL, KDM6A, DHX34, NAMPT, MMP25, SLC30A2, NOTCH3, UPP2, CSF1, MINDY2, ZMYM2, NFIL3, CYSTM1, KIF27, SPRY2, TBKBP1, ZNF438, GK3, CD177, LILRB3

Column: Table_2.xlsx-Table_S2_8-GeneSymbol
Genes (480): CYSLTR1, FAM117A, YJU2, SARS2, COX7C, CD3D, BEX5, LZTS1, IFT27, AEBP1, PLEKHB1, SAMD10, JMY, CDV3, RABL2A, IL11RA, ASCL2, SIRPG, DHX35, FSBP, PPOX, SCAMP3, WWP1, EVC, PI16, TMEM134, ITGB7, IGLL5, HVCN1, CDC25B, FCGBP, TRIM39-RPP21, CD247, PACSIN1, FAM117B, ESYT1, SRM, MAP3K10, KCNT1, AGMAT, ARID1B, IGSF8, ACSF3, RIMBP3C, AKR7A2, ITPKB, MRPS27, WFS1, FAM50B, MRPL37, SERPINF1, HDAC9, GRWD1, LHPP, TBCK, FOXP1, AMER1, MAGED1, BCL9L, NDUFA1, NCOA5, SKAP1, PAIP2B, STRBP, MCCC2, PLPP1, RPL13, PACS2, FAM153A, RCAN3, RNF214, KCNH2, TIAM1, CYB561D2, CORO1B, NIPSNAP1, SIPA1L3, NDUFA3, ARMC6, MLLT3, TMEM9, HMGN3, PUSL1, DOCK10, ACSL6, KIFC2, AQP3, ADA2, EVL, SHISAL2A, ALDH1A1, NCR3, CD3G, CD1A, IFT140, HLA-DPA1, SSBP4, HKDC1, CMC4, TLE2, WDR74, CRELD1, AK2, CCR9, TMEM229B, PSPH, P3H2, NIPAL3, GALT, CPED1, ECSIT, TMEM25, LRRC20, ECRG4, CIITA, CCDC88C, ACYP2, CD52, EPHX2, RAB40B, MTA1, ZDHHC11, PSEN2, GLG1, SAMD12, BTN3A1, GPX7, TCF7, RFX5, POMGNT1, HMOX2, DPP4, JAGN1, ATP8A2, EEF2KMT, ZNF589, CTDNEP1, C19orf73, EPHA4, CD4, FAM241B, TNFRSF17, EXOSC2, FA2H, TNFRSF4, ZFAND4, CCR10, GATD3, ITM2A, SLC6A12, CBR3, ATP6V0E2, SLC39A14, PVRIG, SNX29, LOC728743, SLC25A4, IDUA, TMIGD2, NMT2, HAPLN3, TPPP, TECR, MGMT, ADGRD1, WHRN, TLE5, FKBP11, MOV10, TAPBPL, SARM1, SGF29, VPS72, MYO1D, MAGED4B, MUTYH, TESPA1, P2RY8, HHAT, SEMA6C, ACSS1, TESK1, RPL36AL, TPPP3, CLIC3, SKP2, IVD, JCHAIN, SAC3D1, RRP9, ARHGAP10, PLEKHG4, CFAP97, LDHB, FXN, LRRC56, OXNAD1, ATF7IP2, PDCD2L, MAP3K14, CDR2, ELP6, TMEM39B, RFPL2, SOAT2, ARHGAP22, COPZ2, FN3KRP, CMTM3, ZNF395, TCOF1, SLC2A11, ADK, CPAMD8, CES4A, PLEKHA1, THEM4, ZDBF2, TBC1D9, FNDC10, CRIP3, C15orf61, PERP, ARHGEF18, FBXO2, GATA3, NOSIP, RIMS3, CNKSR1, IL21R, KLHL3, SIGMAR1, TTYH2, BTN3A2, TBC1D4, ZNF575, PYGO2, CYB561A3, PASK, LTBP3, SLAMF7, PHF14, FAM171A1, TMC6, TIMM50, DNAJC10, GPR18, CD5, PLPP5, MRPL46, THOC3, GSTK1, NR1D2, MAL, PKIA, ZBTB24, PTGDS, PTCD3, APOL3, DHODH, UBIAD1, TNFRSF25, IKZF2, RPL36, RBKS, VPS51, PRR12, RORC, CD28, PPM1N, DNPH1, CD27, DUT, KIF5C, PLAAT2, SNU13, VASH1, ATP5MC2, RASSF1, ZNF618, MMP23B, HLA-DMB, SCART1, NOPCHAP1, MRPL34, RPL30, FAM86B2, FTO, FAHD2A, KLHL29, OLIG1, NHEJ1, CTLA4, GANAB, ABCC6, COQ4, CFAP298, BCL11B, POU2AF1, ZNF593, CRY2, DNAAF10, ZDHHC4, RPL23A, SEH1L, TRABD2A, RNF207, PNOC, PDK2, ZDHHC11B, CLIC5, RNFT2, B4GALT3, UTS2, EEIG1, HYLS1, TXNDC5, ADCK1, PIP4K2B, DNAJC30, AGFG2, ORMDL3, CYP20A1, TTC3, LLPH, KLF12, HLA-DMA, TYSND1, ZNF444, NLE1, SLC25A23, WDR6, MRPL54, TMEM116, AMBRA1, RASSF7, VSIG1, ZNF507, PSMB9, IGBP1, ERP29, WARS2, GABPB2, SNX25, SYNJ2, RSAD1, FAM53B, FCRLB, LTK, BLNK, SNAPC5, ST6GAL1, OBSCN, TYW1, SLC4A10, NELL2, MTRFR, MZB1, PRMT7, TMEM177, DUSP5, ZNF703, TRIM47, IFT38, CARNS1, IL32, LRPPRC, MLLT11, KCNA6, ZNF653, NEURL4, MCPH1, EEF1AKMT1, ERAP2, DDHD2, DCAF4, CXXC5, METTL17, MFNG, KLHDC4, ZNF280B, TRUB2, CDK10, CPTP, BBS9, CBR1, FBXL16, CCND2, AXIN2, CLPTM1L, TRIB2, XRRA1, PLAAT4, PCCA, IMP3, NOG, NSG1, B4GAT1, CXCR3, PLCG1, ID3, HIGD2A, LRRC8C, TNIK, RTN4R, COG8, FBXO41, GOLGA7B, CD40LG, ERG28, CZIB, PSMA8, MRPL55, SPINT1, PCED1B, C10orf143, BACH2, ZFTA, DNAJC18, ST6GALNAC1, IRF4, ABHD14A, SLC25A6, FBXO25, SNRPC, SMAD3, MCM7, SLC35B2, TULP4, NT5DC1, NPDC1, ENO2, LIMS2, CUTA, KLRC1, MRPS21, PIM2, ANO9, TOMM6, FAM185A, MON1A, TTC39C, TRERF1, BCL11A, NDUFAF8, CA6, CAPN5, FLT3LG, ICOS, NEFL, MRPS2, ARMC10, FANK1, TCEA3, LRRN3, LYRM4, SEMA4F, PRR3, ABLIM1, C11orf68, DYNC2I1, CD160, FLVCR1, SCRN1, SIT1, HIBADH, FAM90A1, TMEM143, FBXO15, ATAD3B, RASA4, PEBP1, CACTIN, GCSAM, DBP, KCNMB4, GLDC, ITM2C, MRPL35, TEX264

Column: Table_2.xlsx-Table_S2_9-GeneSymbol
Genes (152): ZBTB46, ITCH, DNAJB5, CCDC170, RNF222, FGD6, PTGS2, EIF1AY, RGS2, ASGR1, SLC37A2, MME, BCL3, CXCR2, HNRNPA1, SH3PXD2B, ABCD3, ZNF837, GFRA2, SNED1, HAND1, FAM131B, ITGA4, ATG2A, RPS6KA5, CIMAP1B, GPR162, HLA-DRB1, DEFB1, GRAMD1C, NOXA1, SP6, ENHO, PRMT2IP, SNX8, MAP1LC3B2, PRR5-ARHGAP8, NRP1, PHF10, MPZL2, TMEM132A, VENTX, ACOX2, RGL1, ELAPOR1, FSCN1, CDC42EP1, RPL23, LRRC39, FAM187A, CCL2, DOCK4, ZDHHC22, SH3RF1, RAB17, LAMP3, HROB, ADAMTS5, QTRT1, RBP7, COTL1, GRM2, MICAL2, FAHD1, ELL, DMRTC2, CD300E, TREM1, G0S2, ETV6, HLA-DPB1, ALB, HEY1, TELO2, SLC35F3, HTRA1, CTSO, MPP3, ERMN, NRG1, PID1, FUCA1, RAB7B, CHSY1, CCN3, FIGNL2, RBM3, HLA-DQA1, CD1C, KBTBD11, AZGP1, NAPSA, LGALS2, TMEM8B, ATP2C2, ARMCX4, IDO2, PROK2, DMRTC1, RPP30, PLA2G7, RIPK4, RPGRIP1, TMTC4, SMN1, L3MBTL3, AKR7L, C4BPA, SULF2, CCT6B, DNASE1L3, LDLRAP1, SLC20A2, SOCS3, ROBO2, MYCL, PMP22, USP51, NLRP3, HLA-DQB1, STK31, TGFBI, MYBPH, MARCKS, GK5, RBMX2, KDM5D, IL4I1, FPR3, ZNF469, CLEC10A, ARHGEF10L, TNFRSF6B, CACNA2D3, SASH1, UTY, P2RY2, TIMM13, FAT3, OTX1, CACNG6, HLA-DRA, HCAR3, APCDD1, AHNAK, PHTF1, SLC18B1, FCER1A, KRT23, CCDC149, GTPBP3, C1orf54

Column: Table_2.xlsx-Table_S2_10-GeneSymbol
Genes (378): PRKAR1B, NRGN, TAS2R30, PLA2G12A, AOPEP, RNASE2, CDCA2, CLIC4, TMCC2, HACD4, C1QB, MYL9, OLFM4, CDK13, PTCRA, EGF, MGLL, RAB27B, GOLGA8Q, AP3B2, CLEC1B, SCYL2, MKI67, SYNE1, RNF222, RAB6B, TMBIM4, ITGA7, PCSK6, TMIGD3, CDHR1, SMIM1, LY6G6D, TCF7L2, CDC14B, H3C10, CCNA2, STAG2, ST7L, HBG1, DHRS9, GP6, CAPN13, CDCA5, ZNF85, GRAP2, CRYM, ASPM, TIAL1, TXNDC5, SYTL4, H2AC6, MT-CO2, SAXO6, MAP1A, IL1R1, WASF3, ST6GAL1, TAF13, ACRBP, CD177, GUCY1B1, GNG11, ITGB5, ZNF732, ABCC3, LCN15, PRR23D1, TAL1, ATRX, PDLIM1, CALD1, ZNF253, SH3BGRL2, BUB1, NT5C2, IGFBP2, CPT1A, AAK1, GNB5, OLAH, FRMD3, NUP58, TFPI, FOXM1, H2AC16, PLTP, SIRT5, RYR2, ABLIM3, SCN8A, CTTN, AHSP, PLAC8, GNG8, H1-4, NCKAP1, H2AC8, CETP, ALAS2, PEAR1, TRPC6, E2F7, NSG2, THBS1, RAB3C, CD226, H4C8, DISC1, C1QC, MACIR, EHD3, SPC24, MYLK, TTC7B, C12orf75, PPBP, AQP1, TRIM58, TAX1BP3, DIAPH1, RDM1, KIFC1, PECR, DTL, LIPH, SLC38A2, PIKFYVE, TOR1AIP2, TBCK, ITGB3, LRRC70, CTDSPL, HJURP, SKI, RSPH1, TMEM201, ZNF385D, CAVIN2, P2RY12, MMP8, DOK6, VEPH1, AR, MAOB, TUBB3, HAPLN2, ABCC4, PLOD2, TMED7-TICAM2, KIF14, TSPAN9, TLK1, MGAM2, VPS13B, ANP32A, SELENBP1, MPL, LCN2, TMEM169, RADIL, FNBP1L, CD163L1, STOM, PAWR, H1-2, IL6ST, ZNF493, VEGFC, RBPMS2, NID2, ITGA2B, LTBP1, NPEPPS, MT-ND4L, CLU, CD9, RIPOR3, SNCA, IL33R, HSPB1, MT-CO1, C1QA, NPIPA2, TP53INP1, GATA1, H4C5, NLRC4, H3C2, TMEM200C, MT-ND3, ATF7IP, ZNF729, WNT11, GABBR1, PROS1, FSTL1, TMEM158, MOB1B, GPR141, P2RY1, TMPO, TUBB1, KNL1, STIL, SLC24A3, ECM1, CRIP3, MAP4, FAXDC2, TYMS, PCSK9, VIL1, TDRD9, PPTC7, ATL1, ZNF675, TMEM273, MSN, LEPR, ZNF780B, H2AC17, PCOLCE2, XK, PRSS50, PKD1, PKHD1L1, PLXNB3, TP53TG3D, PARD3, PPP3R1, ZNF846, H2AC11, NEXN, TMEM40, ELOVL7, GUCY1A1, LIMS1, SANBR, F13A1, AQP10, SMOX, MAOA, RBM33, MPIG6B, MALL, CDK1, PTGS1, GINS2, TMSB15A, CA2, F2R, KCNN3, ZC3H11A, DENND2C, CNN1, ANKRD9, GMPR, BAMBI, SERPINE2, PPM1A, ANK1, CENPM, PF4, CXCL3, HOMER2, LTF, LHFPL6, ANKRD55, LY6G6F, MED18, GRAMD1B, ENDOD1, PHF20L1, UCHL1, PIP4K2A, STON2, MCUR1, ANKMY1, HORMAD1, HOXA9, BEND2, SDCCAG8, SPOCD1, MTPN, PBK, TMEM45A, CTSW, ZNF728, DUSP18, SPATC1, PLEKHG1, GP1BB, ALOX12, WFDC1, CYP2F1, DMTN, ATP2C1, PDE5A, UBE3C, CYP19A1, CMTM5, PLAAT5, IL1R2, RHCE, TUBA8, IFI27, PRTFDC1, ACOT7, MIA, SLC4A1, MMRN1, LAPTM4B, TREML1, RABEPK, DNM3, ARHGAP6, RNF208, LIMS4, DIAPH3, VWF, ROCK2, EDEM3, SETD3, FMN1, DHCR24, CD274, H2BC7, SMIM5, CDKL1, H2BC12, UTRN, RNASE3, CA1, PCYT1B, GRB14, NFIB, LANCL3, SKA3, STMP1, CAND1, SLC23A3, RAB13, SMG5, OSBP2, SELP, OR10AC1, AKAP19, ATP2A3, SLC15A2, HERC2, RHOBTB1, CCNB1, PRKAR2B, C8orf88, SLC35E3, GABRR2, JAM3, ZNF217, SAMD14, PSPC1, CENPU, CEP55, H4C4, DAAM2, MNMIP1, H2BC21, GP9, PLEKHM3, MMP1, SERPINI1, SYCP2, NT5M, TPM1, E2F1, RRM2, CYB5R3, SIAE

Column: Table_2.xlsx-Table_S2_11-Unnamed_2
Genes (36): H4C8, MGLL, ANK1, APCDD1, FAXDC2, LRRC70, NLRP3, PLA2G7, NEXN, SNCA, PLXNB3, MMRN1, SMOX, XK, SPOCD1, SMIM5, MPP3, SLC22A23, RHCE, RBPMS2, H2AC17, H1-2, MIA, KCNK5, SMIM1, C1orf198, PIF1, CLEC1B, TTC7B, TREML1, SELP, CETP, MPZL2, EGF, SAMD14, ARHGEF10L

Column: Table_2.xlsx-Table_S2_12-Unnamed_2
Genes (78): ABLIM3, MGLL, ADGRA2, TRIM58, ITGB3, LRRC70, PPBP, PLA2G7, MYL9, CYP2F1, TPM1, CMTM5, TTC7B, ARHGEF10L, TMEM40, ANK1, CDT1, CD38, MPZL2, AOPEP, ABCC3, SAMD14, PCSK6, H4C8, SPOCD1, HBG1, TREML1, CETP, BEX3, XK, DMTN, NID2, MAP1A, NEXN, CLEC1B, SELP, TFPI, H2BC9, CALD1, KCNK5, CDC14B, APCDD1, EGF, SNCA, MMRN1, CA1, PIF1, GUCY1A1, BBOF1, H1-2, LAPTM4B, MSN, PLXNB3, SLC22A23, MPP3, NLRP3, SMIM5, ITGA2B, SMOX, KIF2A, CDC45, KIF2C, HJURP, C1orf198, RBPMS2, RHCE, PF4, MIA, PKMYT1, BEND2, DTL, SMIM1, JAM3, PPM1N, PRKAR2B, RNF208, AQP1, P2RY2

Column: Table_2.xlsx-Table_S2_13-Unnamed_1; Table_2.xlsx-Table_S2_14-Unnamed_1; Table_2.xlsx-Table_S2_15-Unnamed_1
Genes (85): XK, MAP1A, ANK1, KIF2A, SELP, MAOB, CDC14B, MIA, MPIG6B, H2BC9, RHCE, LAPTM4B, ITGA2B, TMEM40, MPP3, HJURP, RBPMS2, CD38, NID2, CLEC1B, PPBP, TTC7B, BEND2, E2F7, AQP1, FAXDC2, P2RY2, TFPI, LRRC70, PLXNB3, MPZL2, ARHGEF10L, CYP2F1, E2F1, H4C8, C1orf198, MGLL, SMIM1, TPM1, ABCC3, NLRP3, PKMYT1, BBOF1, SMIM5, PIF1, JAM3, H1-2, CDT1, NEXN, ABLIM3, CDC45, H2BC12, ITGB3, PLA2G7, AOPEP, KCNK5, H2AC17, PF4, PRKAR2B, ADGRA2, SAMD14, GUCY1A1, MMRN1, CETP, CA1, RNF208, APCDD1, EGF, DTL, PPM1N, BEX3, MSN, SNCA, KIF2C, HBG1, DMTN, SLC22A23, SMOX, CALD1, TRIM58, CMTM5, MYL9, SPOCD1, TREML1, PCSK6
